Paper: PMC8042321
Gene lists read by software from the paper's tables and supplementary files (Rummagene). Names were converted to human gene symbols, whatever the organism studied; row order is not kept.

Column: fonc-11-564960.nxml--IRG_1
Caption: (Figure 1A). Finally, 10 IRGPs were identified and used to develop an IRGP signature (**Table 2**)  Information on the 10 immune-related gene pairs (IRGPs)IL13RA2NOVOXTRFGFR2GDF11PRKCBSLC11A1OSMRMSTNTRIM22
Genes (7): BMP2, CHGB, FCGR2B, FGF12, IL10RA, LEFTY2, SLC11A1

Column: fonc-11-564960.nxml--IRG_2
Genes (9): FGFR2, GDF11, IL13RA2, MSTN, OSMR, OXTR, PRKCB, SLC11A1, TRIM22
